Gene lists read by software from the paper's tables and supplementary files (Rummagene). Names were converted to human gene symbols, whatever the organism studied; row order is not kept.

Genes (86): SLC11A2, NIBAN1, ZNF784, ADAM17, TMEM268, TRIB3, COL16A1, RNF41, SH3BGR, PXK, DERL1, JDP2, VLDLR, CARS1, UCHL1, PCK2, HKDC1, DDIT4, SLC35D4, AKNA, MTHFD2, SLC22A15, ZNF414, GTPBP2, SLC43A1, STC2, DNAJC1, MAP3K7CL, CTH, SLC1A5, PTER, ARL4D, MOCS1, TTC39B, FUT1, TBL2, ARHGEF2, CD46, CHAC1, ZNF418, FGF21, IFRD1, ABCA3, GHITM, KCTD15, NRTN, XPOT, SLC31A1, LRATD2, QTMAN, KIF21B, SH2B3, RNF187, LONP1, PHGDH, QKI, XK, CLIC4, TOM1L1, RHBDD1, TMEM116, ASCC1, WDR25, MKX, GPD1L, DCAF4, PLAGL1, GMNC, BCAT1, SLC1A4, NUPR1, PABPC1L, REEP4, AZI2, CAMTA2, GRB10, YARS1, FIBIN, EIF4EBP1, PSAT1, CLGN, PPM1E, CBX4, ASNS, CEBPG, CSTA
Column: mmc9.xlsx-Table_S8-Unnamed_1
Caption: between species showed still high contributions to the obtained principal components (Tables S7 and **S8**)  Table S8. Contribution to genes in module PHH:15 to the top 5 principal components (pca applied to the module matrix), related to Figure 3

Paper: PMC9988559
